Paper: PMC8969662
Source: Rummagene, which extracts columns of genes from supplementary tables. Genes are given as human symbols even where the study used another organism, and not in the table's order.

Column: rkac018_supplementary_data.docx-0-Gene_refGene
Caption: in all available family members and compared them with 10 healthy controls (Fig. 1C; **Supplementary Data S1**)  Click here for additional data file
Genes (17): ASTN2, BCL6, CRB2, DOCK4, ECT2, HMCN1, LPA, MBP, MUC19, PPP2R3A, RP1L1, RTP4, SEPTIN14, SLCO2A1, ZIC5, ZNF107, ZNF804A

Column: rkac018_supplementary_data.docx-1-Gene_refGene
Caption: in all available family members and compared them with 10 healthy controls (Fig. 1C; **Supplementary Data S1**)  Click here for additional data file
Genes (25): ABCC6, ANKLE1, APOB, ARRB2, CDH23, COL2A1, CROCC, DNAH5, ECM2, IMPG2, IQCN, JMJD1C, MAP3K1, NID2, OTOGL, PLG, PPARGC1B, PRKD3, SCARF1, SLC26A9, TAL1, TAS1R1, UTRN, WDR90, ZAN
